Gene lists read by software from the paper's tables and supplementary files (Rummagene). Names were converted to human gene symbols, whatever the organism studied; row order is not kept.

Genes (5): CCR2, CCR5, CX3CL1, CX3CR1, GAPDH
Column: pone.0041147.pdf-18-Gene

Paper: PMC3399807
